Paper: PMC8610142
Gene lists read by software from the paper's tables and supplementary files (Rummagene). Names were converted to human gene symbols, whatever the organism studied; row order is not kept.

Column: aging-13-203695-s002.xlsx-Sheet1-Unnamed_1
Caption: visualization were performed with R and t-distributed Stochastic Neighbor Embedding (tSNE), respectively. Marker genes (**Supplementary Table 1**)
Genes (19): CD8B, CD99, FTL, G0S2, GZMH, GZMK, HCK, HSP90AB1, IL2RB, IL32, JCHAIN, LGALS1, LSP1, LYZ, MATK, RGS1, TCF7, TUBB1, VCAN

Column: aging-13-203695-s002.xlsx-Sheet1-Unnamed_2
Caption: visualization were performed with R and t-distributed Stochastic Neighbor Embedding (tSNE), respectively. Marker genes (**Supplementary Table 1**)
Genes (18): AQP3, CD1C, CD3G, CXCL8, IL1B, ITGB1, KIR3DL1, KLRG1, LILRB1, MYL9, MYOM2, NOSIP, PIK3IP1, PTGDS, STMN1, TIMP1, TSC22D1, TSPO

Column: aging-13-203695-s002.xlsx-Sheet1-Unnamed_3
Caption: visualization were performed with R and t-distributed Stochastic Neighbor Embedding (tSNE), respectively. Marker genes (**Supplementary Table 1**)
Genes (15): APOBEC3A, AQP3, B2M, CD14, CMC1, DUSP2, FCER1A, HMGB2, IER3, IL2RB, IL7R, LILRB2, RETN, SPARC, ZFP36

Column: aging-13-203695-s002.xlsx-Sheet1-Unnamed_4
Caption: visualization were performed with R and t-distributed Stochastic Neighbor Embedding (tSNE), respectively. Marker genes (**Supplementary Table 1**)
Genes (13): CD68, CLU, EEF1D, GNG11, HLA-DMA, IFITM3, ISG20, JUN, KLRB1, S100A8, TUBB, XCL1, ZNF683

Column: aging-13-203695-s002.xlsx-Sheet1-Unnamed_5
Caption: visualization were performed with R and t-distributed Stochastic Neighbor Embedding (tSNE), respectively. Marker genes (**Supplementary Table 1**)
Genes (11): ADGRG1, CCL5, GNG11, H4C3, IER2, KLRF1, MS4A7, NRGN, S100A9, SAT1, TNFAIP3

Column: aging-13-203695-s002.xlsx-Sheet1-Unnamed_6
Caption: visualization were performed with R and t-distributed Stochastic Neighbor Embedding (tSNE), respectively. Marker genes (**Supplementary Table 1**)
Genes (9): CD7, CLIC3, HBB, IFI27, LYPD2, NRGN, PF4, S100A12, YPEL5

Column: aging-13-203695-s002.xlsx-Sheet1-Unnamed_7
Caption: visualization were performed with R and t-distributed Stochastic Neighbor Embedding (tSNE), respectively. Marker genes (**Supplementary Table 1**)
Genes (8): C1QA, CAVIN2, CXCL8, G3BP2, IFITM1, MAFB, PPBP, S1PR5

Column: aging-13-203695-s002.xlsx-Sheet1-Unnamed_8
Caption: visualization were performed with R and t-distributed Stochastic Neighbor Embedding (tSNE), respectively. Marker genes (**Supplementary Table 1**)
Genes (7): CCL4, CD14, CPB1, GP9, IFITM2, NOSIP, PF4

Column: aging-13-203695-s002.xlsx-Sheet1-Unnamed_9
Caption: visualization were performed with R and t-distributed Stochastic Neighbor Embedding (tSNE), respectively. Marker genes (**Supplementary Table 1**)
Genes (7): AIF1, CAVIN2, CCL3L3, CD247, CD8B, H2AC6, LYN
